Paper: PMC12369902
Source: Rummagene, which extracts columns of genes from supplementary tables. Genes are given as human symbols even where the study used another organism, and not in the table's order.

Column: tvst-14-8-22.nxml-Table_2-Unnamed_0
Genes (8): CCL13, IL7, CCL8, CD40LG, EGF, IL13, CCL17, FGF2

Column: tvst-14-8-22_s002.pdf-0-Gene
Genes (33): CXCL1, CCL3, MUC16, TNFSF10, TNFSF14, CXCL11, CXCL9, CCL19, MMP7, PDGFB, CXCL8, CD5, FGF2, KDR, TNFRSF21, LGALS9, KIR3DL1, CCL8, ARG1, CD28, NCR1, CCL13, PDCD1, CD4, GZMH, IL18, NOS3, FASLG, TGFB1, TNFSF12, CD40, DCN, IL2

Column: tvst-14-8-22_s002.pdf-1-LGALS1
Genes (34): IL5, ADA, CD27, CD8A, TNFRSF4, CRTAM, TNFRSF9, GZMA, CD244, ADGRG1, EGF, CD70, HGF, IL33, TNFRSF12A, CCL2, IL7, IL15, CCL7, CA9, CXCL10, LAG3, IL1A, HMOX1, IL10, CX3CL1, ANGPT1, PGF, IL6, CCL23, CD40LG, CD274, TEK, CXCL5

Column: tvst-14-8-22_s002.pdf-2-PTN
Genes (19): IFNG, PDCD1LG2, MMP12, CASP8, CXCL13, CD83, TNF, CXCL12, ANGPT2, IL13, CCL20, LAMP3, CSF1, IL4, IL12RB1, GZMB, ICOSLG, KLRD1, VEGFA
